Paper: PMC11411901
Gene lists read by software from the paper's tables and supplementary files (Rummagene). Names were converted to human gene symbols, whatever the organism studied; row order is not kept.

Column: 12864_2024_10782_MOESM2_ESM.xlsx-Sig_SNPs_including_genes_CEm-Unnamed_9
Genes (24): ATP2B3, CCNQ, CD99L2, CNGA2, DIAPH2, DKC1, F8, FLNA, GAB3, GABRA3, GABRE, GABRQ, IKBKG, IRAK1, L1CAM, MAMLD1, MTM1, MTMR1, PABPC5, PNCK, SPRY3, TMLHE, VAMP7, ZMAT1

Column: 12864_2024_10782_MOESM2_ESM.xlsx-Sig_SNPs_including_genes_NGV-Unnamed_9
Genes (43): ARAF, ARHGEF9, CASK, CCDC120, CLCN5, DDX3X, DGKK, DUSP21, EBP, EFHC2, ELK1, GATA1, GLOD5, HDAC6, HEPH, HUWE1, IQSEC2, KDM6A, MAGED4B, MAGIX, MAOA, MSN, NYX, OTUD5, PAGE4, PCSK1N, PIM2, PORCN, PPP1R3F, RBM3, SHROOM4, SLC38A5, SMC1A, SUV39H1, SYN1, TBC1D25, USP9X, UXT, WAS, WDR13, ZC3H12B, ZC4H2, ZNF81

Column: 12864_2024_10782_MOESM2_ESM.xlsx-Sig_SNPs_including_genes_SBm-Unnamed_9
Genes (31): ATP2B3, BRCC3, CCNQ, CD99L2, CENPI, CNGA2, COL4A5, DIAPH2, DKC1, DRP2, F8, FMR1, FMR1NB, GAB3, GABRA3, GABRE, GABRQ, L1CAM, MAMLD1, MORF4L2, MPP1, MTM1, MTMR1, PABPC5, PNCK, SPRY3, TAFAZZIN, TMEM35A, TMLHE, VAMP7, VBP1
